Paper: PMC3142248
Gene lists read by software from the paper's tables and supplementary files (Rummagene). Names were converted to human gene symbols, whatever the organism studied; row order is not kept.

Column: 1471-2466-11-39.nxml--Gene_Symbol
Caption: the effect of NPS on NPSR1-A (all genes apart from CD69) and on NPSR1-B (NR4A**2**)  NPS concentration-response curve analysis on NPSR1-A or -B overexpressing HEK-293 cellsNR4A2EGR1FOSCGAAREGNTSIL8SERPINB2CCL20CD69PCK1cAMP
Genes (29): CGA, PTX3, CCN2, MMP10, STC1, FOSB, EGR3, PCK1, CXCL8, EGR1, TM4SF1, AREG, SERPINB2, BIRC3, FOS, INHBA, SNAP25, CD69, NR4A3, NR4A2, CXCL2, CCN1, TAC1, MAFF, ELL2, TCIM, CCL20, NTS, GEM

Column: 1471-2466-11-39.nxml--pEC
Genes (11): EGR1, CGA, NTS, SERPINB2, NR4A2, CCL20, CD69, FOS, CXCL8, PCK1, AREG
